Paper: PMC8203796
Gene lists read by software from the paper's tables and supplementary files (Rummagene). Names were converted to human gene symbols, whatever the organism studied; row order is not kept.

Column: 42003_2021_Article_2242.nxml--Gene
Caption: With the Partial-Tri2**1**  Component score and mean expression of genes located in a 4-Mb region on chromosome 21DYRK1ADSCR3HLCSMORC3PIGPCBR3SETD4TTC3CHAF1BCBR3-AS1LOC100506403LINC00114RUNX1KCNJ15CBR1DOPEY2SIM2KCNJ6DSCR9LOC100133286ERGETS2RIPPLY3RUNX1-IT1
Genes (18): CBR1, CBR3, CHAF1B, DOP1B, DYRK1A, ERG, ETS2, HLCS, KCNJ15, KCNJ6, MORC3, PIGP, RIPPLY3, RUNX1, SETD4, SIM2, TTC3, VPS26C

Column: 42003_2021_2242_MOESM4_ESM.xlsx-Sheet1-Unnamed_1; 42003_2021_2242_MOESM5_ESM.xlsx-Heat_map-Unnamed_2
Caption: Overall, gene expression from chromosome 2**1**  Supplementary Data 1
Genes (144): ABCG1, ADAMTS1, ADAMTS5, ADARB1, AGPAT3, AIRE, APP, ATP5PF, ATP5PO, B3GALT5, BACE2, BACH1, BRWD1, BTG3, C21orf58, C21orf91, C2CD2, CBR1, CBR3, CBS, CCT8, CFAP298, CFAP410, CHAF1B, CHODL, CLIC6, COL18A1, COL6A1, COL6A2, CRYZL1, CSTB, CXADR, CYYR1, DIP2A, DNAJC28, DONSON, DOP1B, DSCAM, DYRK1A, EPCIP, ERG, ETS2, EVA1C, FTCD, GABPA, GART, GATD3, GET1, GRIK1, HEMK2, HLCS, HMGN1, HSF2BP, HSPA13, HUNK, ICOSLG, IFNAR1, IFNAR2, IFNGR2, IGSF5, IL10RB, ITGB2, ITSN1, JAM2, KCNE1, KCNE2, KCNJ15, KCNJ6, KRTAP20-2, LCA5L, LRRC3, LSS, LTN1, MAP3K7CL, MCM3AP, MIS18A, MORC3, MRPL39, MRPS6, MX1, MX2, NCAM2, NDUFV3, NRIP1, PAXBP1, PCBP3, PCNT, PCP4, PDE9A, PDXK, PFKL, PIGP, PKNOX1, POFUT2, PRDM15, PRMT2, PSMG1, PTTG1IP, PWP2, RBM11, RCAN1, RIPK4, RIPPLY3, RRP1, RRP1B, RSPH1, RUNX1, RWDD2B, S100B, SCAF4, SETD4, SH3BGR, SIK1, SIM2, SLC19A1, SLC37A1, SLC5A3, SLX9, SOD1, SON, SPATC1L, SUMO3, SYNJ1, TCP10L, TFF2, TFF3, TIAM1, TMEM50B, TMPRSS15, TMPRSS2, TMPRSS3, TPTE, TRAPPC10, TRPM2, TTC3, U2AF1, UBE2G2, URB1, USP16, USP25, VPS26C, WDR4, YBEY, ZBTB21
